Paper: PMC10323624
Gene lists read by software from the paper's tables and supplementary files (Rummagene). Names were converted to human gene symbols, whatever the organism studied; row order is not kept.

Column: ADVS-10-2207118-s001.pdf-1-Unnamed_1
Caption: are mainly enriched in “negative regulation of apoptotic process” of biological processes (BP, Figure **S1A**)  Supporting Information  Click here for additional data file
Genes (6): CD74, CFL1, TIMP1, UBA52, ALB, CIB1

Column: ADVS-10-2207118-s001.pdf-2-Unnamed_1
Caption: are mainly enriched in “negative regulation of apoptotic process” of biological processes (BP, Figure **S1A**)  Supporting Information  Click here for additional data file
Genes (18): ANXA8L1, SYNPO2L, PPFIA4, PYGM, SLA2, LAD1, BMP4, PODXL, NTRK1, CAMK2B, PLA2G2E, AURKC, CDKN1A, CASP9, PLA2G2D, MPG, RPS27L, BDNF

Column: ADVS-10-2207118-s001.pdf-3-VEGFA
Caption: are mainly enriched in “negative regulation of apoptotic process” of biological processes (BP, Figure **S1A**)  Supporting Information  Click here for additional data file
Genes (17): UPP1, PIK3CD, RAPGEF1, PDE4B, CREB1, KRT18, ZNF28, PCDH17, ATP2A1, RYR1, WT1, HMGA2, PGF, CAMK2A, UNC45B, TLX1, FLT3
